Paper: PMC12767370
Source: Rummagene, which extracts columns of genes from supplementary tables. Genes are given as human symbols even where the study used another organism, and not in the table's order.

Column: v1.xml-Table_2-Enzyme
Genes (8): ADTRP, AIG1, CEL, DGAT1, DGAT2, LIPE, PNPLA2, PRDX6
